Source: Rummagene, which extracts columns of genes from supplementary tables. Genes are given as human symbols even where the study used another organism, and not in the table's order.

Genes (2405): A1BG, A2M, AACS, AARSD1, ABCA1, ABCA10, ABCA2, ABCA5, ABCA7, ABCB6, ABCB9, ABCC12, ABCC4, ABCC8, ABCG4, ABHD12B, ABHD16A, ABHD17A, ABHD4, ABI3, ABL1, ABLIM2, ABTB1, ACAD11, ACADVL, ACAP3, ACBD3, ACBD5, ACKR3, ACLY, ACOT7, ACTA1, ACTB, ACTG1, ACTN1, ACTR3B, ACY1, ACY3, ACYP1, ADAM11, ADAM33, ADAMTS10, ADAMTS15, ADAP1, ADCY1, ADCY3, ADCY4, ADCYAP1, ADCYAP1R1, ADGRB2, ADGRG1, ADIRF, ADORA2A, AGAP2, AGAP3, AGAP4, AGAP5, AGPAT5, AGT, AHCYL1, AHI1, AHNAK2, AIF1, AIFM3, AK1, AK5, AKAP19, AKR1C2, AKT2, ALCAM, ALDH1A3, ALDH1B1, ALDH2, ALDH9A1, ALDOA, ALKBH6, ALOX5AP, ALS2CL, ALYREF, AMOTL1, AMOTL2, AMY2A, AMY2B, ANAPC15, ANAPC5, ANGPTL2, ANK3, ANKFN1, ANKHD1, ANKIB1, ANKRD13D, ANKRD22, ANKRD24, ANKRD29, ANKRD30B, ANKRD34A, ANKRD36, ANKRD36B, ANKRD37, ANKRD39, ANKS1B, ANO6, ANOS1, ANP32B, ANTXR1, ANXA11, ANXA3, ANXA5, ANXA9, AP1G2, AP3B2, APBB1IP, APEX1, APH1A, APLN, APLNR, APLP1, APMAP, APOBEC3C, APOBR, APOC1, APOE, APOL6, APP, AQP1, AQP4, ARF4, ARF6, ARHGAP12, ARHGAP18, ARHGAP30, ARHGAP31, ARHGAP36, ARHGAP42, ARHGAP44, ARHGDIB, ARHGDIG, ARHGEF18, ARHGEF26, ARHGEF4, ARHGEF6, ARL17A, ARL6IP4, ARL8A, ARMH1, ARPC4-TTLL3, ARPC5L, ARPP21, ARRDC4, ART3, AS3MT, ASB2, ASCL1, ASF1A, ASF1B, ASIC4, ASPDH, ASPSCR1, ASS1, ATAD3B, ATF6, ATF7IP, ATF7IP2, ATG9B, ATOX1, ATP1B2, ATP2B3, ATP5F1A, ATP5F1D, ATP5IF1, ATP5MC1, ATP5MC3, ATP5MF, ATP5MJ, ATP5MK, ATP5PD, ATP5PO, ATP6V0A1, ATP6V0C, ATP6V0D1, ATP6V0E1, ATP6V1G1, ATP6V1H, ATP9A, ATRIP, ATXN2, ATXN3, AURKB, AZI2, B3GAT1, B3GNT4, B4GALNT1, B4GALT1, B4GALT5, BACC1, BAIAP2, BAIAP3, BBLN, BBOX1, BBS1, BBS10, BCAN, BCAS1, BCAS4, BCHE, BCKDHA, BCL11A, BCO2, BDH1, BEAN1, BEGAIN, BEST3, BEX5, BICDL1, BIRC5, BLOC1S1, BMF, BMP2, BMP7, BNIP3L, BOLA2, BOLA2-SMG1P6, BOLA2B, BOLA3, BORCS8, BPNT2, BRF1, BRI3, BRSK1, BRSK2, BSCL2, BTBD17, BTG1, BTG2, BTNL9, BUB1B-PAK6, C11orf87, C11orf98, C12orf76, C17orf113, C18orf32, C19orf38, C1GALT1C1L, C1QA, C1QB, C1QC, C1QL1, C1QL4, C1QTNF4, C1QTNF5, C1orf115, C1orf159, C1orf198, C1orf226, C1orf94, C2CD2L, C2orf92, C3, C3AR1, C3orf70, C3orf80, C4A, C4B, C5orf15, C6orf47, C6orf62, C6orf89, CA11, CA12, CA7, CABP1, CABYR, CACNA1A, CACNA1B, CACNA1I, CACNB1, CACNB3, CACNG3, CACNG4, CADM4, CADPS, CALB2, CALCRL, CALM2, CALM3, CALML4, CALR, CALU, CALY, CAMK1, CAMK1G, CAMK2A, CAMK2B, CAMK2N1, CAMKK1, CAMKK2, CAMKV, CAMTA2, CANX, CAPN10, CAPN3, CAPNS1, CAPRIN2, CARD19, CARMIL2, CARS2, CARTPT, CASK, CASKIN1, CATSPER2, CAVIN2, CBFB, CBL, CBLN2, CBLN4, CBS, CBX5, CBX7, CBX8, CCDC134, CCDC136, CCDC159, CCDC160, CCDC167, CCDC180, CCDC47, CCDC50, CCDC57, CCDC71, CCDC71L, CCDC80, CCDC92, CCK, CCKBR, CCL3, CCL3L1, CCL4, CCL4L2, CCM2, CCNA1, CCNB2, CCND1, CCND2, CCNDBP1, CCNI2, CCNK, CCNL2, CCNO, CCPG1, CCR1, CCZ1, CCZ1B, CD14, CD22, CD24, CD300A, CD300C, CD38, CD4, CD44, CD74, CD82, CD84, CD86, CD93, CD99, CDC20, CDC42EP1, CDC42EP4, CDC50A, CDC73, CDCA7, CDH2, CDH20, CDH8, CDH9, CDK1, CDK10, CDK11A, CDK18, CDK3, CDKL1, CDKN1B, CDKN2B, CDKN2D, CDRT4, CELF4, CELF5, CELF6, CEMP1, CENATAC, CENPB, CENPQ, CENPS, CENPV, CEP15, CERCAM, CERS1, CERS5, CES4A, CFAP119, CFAP221, CFAP410, CFAP418, CFAP46, CFAP74, CFAP97, CFB, CFC1, CH25H, CHCHD10, CHD5, CHGA, CHI3L2, CHKB, CHMP4A, CHN1, CHRD, CHRM1, CHST11, CHST14, CHST3, CHST9, CIB1, CIBAR1, CIDEA, CIT, CKAP4, CKB, CKM, CKMT1A, CKMT1B, CKS2, CLASRP, CLCN3, CLDN10, CLEC2L, CLIC4, CLK3, CLU, CMC1, CMC2, CMC4, CMKLR1, CMTM3, CMTM6, CNBD2, CNBP, CNGA3, CNGB1, CNN1, CNN3, CNNM1, CNPY2, CNPY3, CNTN1, CNTNAP3B, COA1, COL16A1, COL24A1, COL26A1, COL7A1, COL8A2, COL9A3, COMMD3-BMI1, COPG2, COPS9, COQ6, CORO1C, CORO6, COX20, COX4I1, COX6A1, COX6C, COX7A1, COX7C, CPE, CPEB1, CPLX1, CPLX2, CPLX3, CPNE3, CPNE4, CPNE6, CPNE7, CPNE9, CPT1B, CPT1C, CPVL, CPXM1, CRABP1, CRACDL, CREG2, CRELD1, CRH, CRHR1, CRIP1, CRIP2, CRISPLD1, CRK, CRKL, CRYAB, CRYM, CSAD, CSDC2, CSF1, CSF1R, CSF2RA, CSNK2B, CSPG4, CSPG5, CSRP1, CST3, CSTF2T, CTSO, CTSS, CTXN1, CTXN3, CUL9, CX3CR1, CXCL14, CXCL16, CXCR4, CXCR5, CXXC4, CYB561, CYB5A, CYB5D1, CYB5R2, CYBB, CYFIP2, CYP2C8, CYP2E1, CYP46A1, CYP51A1, CYTL1, DAD1, DAG1, DBNDD1, DBNDD2, DBP, DCAF12, DCAF6, DCAF7, DCAKD, DCLK2, DCLRE1B, DCTN1, DCX, DDN, DDR1, DDX21, DDX24, DDX25, DDX39B, DDX47, DEFA1, DEFA1B, DEGS1, DEMA1, DENND3, DES, DEXI, DGCR2, DGCR6, DGKA, DGKZ, DHFR2, DHRS11, DHTKD1, DIABLO, DISP1, DISP2, DLG2, DLG4, DLGAP2, DLGAP3, DLL1, DLL3, DLX1, DMKN, DMRTC1, DMRTC1B, DMTN, DNAAF1, DNAAF19, DNAH9, DNAJA4, DNAJB6, DNAJC25-GNG10, DNAJC3, DNAJC5G, DNAJC7, DNASE2, DNER, DNLZ, DNM1, DOC2A, DOCK9, DOLK, DPH1, DPYSL3, DRAXIN, DRC11, DRG2, DSCAM, DSEL, DST, DTL, DTNB, DTX3L, DUS1L, DYNC1I1, DYNLL1, DYNLRB1, DYRK4, EBI3, ECHDC2, ECM2, EDA2R, EDNRA, EDNRB, EEF1A2, EEF1D, EEF1G, EEF2, EEPD1, EFCAB14, EFS, EGFL7, EGFL8, EGFR, EGLN2, EGR1, EGR2, EGR4, EID1, EIF2AK2, EIF3A, EIF3C, EIF3CL, EIF4A1, EIF4E1B, EIF4EBP1, EIF4EBP2, ELF1, ELK3, ELOC, ELOVL5, EMC6, EML2, EML6, EMX1, ENOPH1, ENOSF1, EPCIP, EPHA10, EPHB6, EPHX4, EPN1, ERH, ERVK3-1, ESYT3, ETFB, ETS1, ETV1, EVI2B, EVL, EXTL1, EYA1, EZH2, EZR, F2R, F2RL1, F5, F8A3, FAAP20, FABP3, FABP5, FABP6, FADS3, FAHD2B, FAM110B, FAM131A, FAM153A, FAM156A, FAM163B, FAM168A, FAM181B, FAM187A, FAM199X, FAM204A, FAM219B, FAM222A, FAM228B, FAM241B, FAM47E, FAM47E-STBD1, FAM86B1, FANCE, FARP1, FBLN7, FBP1, FBXL16, FBXL2, FBXO16, FBXO17, FBXO2, FBXO30, FBXO41, FBXO44, FBXO9, FBXW7, FBXW8, FCER1G, FCGBP, FCGR3A, FCHO1, FCHSD2, FDX2, FERMT1, FGF13, FGF17, FGF22, FGFBP3, FGL2, FHDC1, FHL2, FIBIN, FJX1, FKBP1B, FLCN, FLII, FLRT2, FLVCR2, FMNL1, FOLR2, FOXJ1, FOXM1, FOXN2, FPR1, FPR3, FRMPD2, FRMPD3, FTCD, FTH1, FUNDC2, FXYD1, FXYD7, FYB1, FZD7, GABARAP, GABARAPL1, GABRA1, GABRA2, GABRA5, GABRB2, GABRD, GADD45G, GAK, GAL3ST4, GALNT1, GALNT13, GALNT15, GALNT17, GALNT9, GALNTL5, GALT, GANAB, GARNL3, GAS1, GATB, GATD3, GBX2, GCC1, GCHFR, GDA, GDF1, GDPD5, GET4, GFAP, GH1, GID8, GIMAP5, GIMAP8, GINS1, GIT2, GJA1, GJB6, GLB1L3, GLIPR2, GLRX, GLS, GLS2, GLT1D1, GLTP, GLTPD2, GLUD1, GLUL, GM2A, GNA13, GNAI3, GNAS, GNB3, GNB4, GNB5, GNG13, GNG3, GNL3L, GNS, GOLGA6L4, GOLGA8A, GOLGA8B, GOLGA8N, GOLIM4, GOLM1, GOLPH3, GP1BB, GPC2, GPC4, GPC6, GPHRA, GPHRB, GPI, GPKOW, GPM6B, GPR137B, GPR146, GPR17, GPR183, GPR22, GPR34, GPR37L1, GPR61, GPR75, GPS2, GPSM3, GRB14, GRHL3, GRID2, GRIK3, GRIK4, GRIN1, GRIP2, GRM2, GRN, GSDMB, GSPT2, GSTM2, GSTM5, GSTO2, GSX1, GTF2H2, GTF2H2C, GTF2H4, GTF2I, GTF3C4, GTF3C6, GUK1, HADHA, HAGH, HAGHL, HAPLN1, HAPLN4, HAS2, HAUS7, HAVCR2, HBA1, HBA2, HCK, HCLS1, HDAC10, HDDC2, HECTD4, HEPN1, HERC1, HES5, HES6, HEY1, HEY2, HGS, HHATL, HID1, HIF1A, HIP1, HIPK2, HK2, HLA-A, HLA-B, HLA-C, HLA-DOA, HLA-DPB1, HLA-DQA2, HLA-DRA, HLA-DRB1, HLA-DRB5, HLA-E, HMGN4, HMOX1, HMX1, HNMT, HNRNPA0, HNRNPAB, HNRNPF, HNRNPH2, HOOK2, HOPX, HPCA, HPCAL1, HPCAL4, HPGDS, HPSE, HS3ST4, HS6ST3, HSD11B1L, HSD17B10, HSF4, HSPA13, HSPA1A, HSPA1B, HSPA5, HSPB3, HSPH1, HTATSF1, HTD2, HTR5A, HTRA1, IAH1, ICA1, ICAM2, ICAM5, ICOSLG, ID1, ID3, ID4, IDH3A, IFI27, IFI30, IFIT2, IFIT3, IFIT5, IFNAR1, IFNGR1, IFT20, IFT70A, IGFBP5, IGFBP7, IGFBPL1, IGSF6, IKBKG, IL13RA1, IL17RD, IL33, IL3RA, IL6ST, ILF2, ILK, IMPDH2, INAFM2, INF2, INO80B, INPP5J, INTS11, IPMK, IPO7, IPPK, IQSEC3, IRF8, IRF9, IRX1, IRX2, IRX3, ISCU, ISY1-RAB43, ITGA2B, ITGAE, ITGAV, ITGB1BP1, ITGB2, ITGB8, ITIH4, ITM2A, ITPKA, ITPR1, ITPR2, ITPRIPL2, JADE3, JAG2, JAK1, JAKMIP1, JAM2, JMJD7, JPH3, JUN, KALRN, KAT2B, KCNA1, KCNAB2, KCNC1, KCNC2, KCNC4, KCND2, KCNG1, KCNH3, KCNIP4, KCNJ10, KCNJ16, KCNJ4, KCNJ5, KCNK1, KCNK4, KCNK9, KCNMA1, KCNN1, KCNN3, KCNQ1, KCNS1, KCNT1, KCNV1, KCTD1, KCTD11, KCTD12, KCTD20, KCTD3, KCTD5, KDELR2, KHDRBS1, KIAA0408, KIAA0930, KIF11, KIF12, KIF17, KIF18B, KIF4A, KIF5A, KIF7, KIFC1, KIFC2, KIRREL1, KIRREL3, KLC1, KLC2, KLF12, KLF15, KLHDC8A, KLHDC9, KLHL13, KLHL29, KLHL9, KLK7, KLRC2, KRCC1, KREMEN1, KRT1, KRT13, KRT17, KRT222, KRT5, KRTCAP2, L1CAM, L3MBTL1, LAMA5, LAMP2, LAPTM4A, LAPTM4B, LAPTM5, LAT, LBR, LCN12, LCN15, LCNL1, LCP1, LDB2, LDHA, LDLRAD3, LENG8, LFNG, LGALS3BP, LGALS8, LGI1, LGI3, LGI4, LHFPL3, LHFPL6, LHX2, LHX6, LIFR, LILRB4, LIMA1, LIME1, LIN37, LIN7B, LIX1, LIX1L, LMAN2, LMNB1, LMO3, LMO4, LMO7, LMTK1, LOC102723451, LOC102724023, LOC102724594, LPAR5, LPCAT4, LPL, LRCH4, LRIG1, LRP10, LRP5, LRRC17, LRRC24, LRRC25, LRRC37A2, LRRC55, LRRC58, LRRC7, LRRC8A, LRRFIP1, LRRN1, LRTM2, LSM2, LTC4S, LTO1, LUC7L, LUZP2, LY6E, LY6H, LY86, LY96, LYNX1, LYPD6B, LYPD8, LYRM9, LYSMD4, MACF1, MAFB, MAGED4, MAGED4B, MAGEF1, MAGEH1, MAGT1, MAL2, MAML2, MAN2C1, MANEA, MAP1LC3A, MAP3K10, MAP3K12, MAP6, MAP7D2, MAPK10, MAPK12, MAPK13, MAPK15, MAPK8IP2, MAPK8IP3, MAPRE1, MAPRE3, MARCKS, MARCKSL1, MASP1, MAST1, MATK, MATR3, MAVS, MAZ, MBOAT7, MBP, MCF2L, MCF2L2, MCL1, MCM2, MCM3, MCRIP2, MCTP1, MDFI, MDH1, MDP1, MED13, MEIS3, MEMO1, METTL22, MEX3A, MFAP4, MFNG, MGAT5B, MGLL, MGST1, MGST3, MIA2, MIB1, MIB2, MICAL2, MICAL3, MICALL2, MIDN, MIF, MKI67, MKNK1, MLC1, MLIP, MLXIPL, MMGT1, MMP14, MMP15, MMP16, MMP17, MMP2, MMP23B, MMP24OS, MNDA, MOB3B, MOBP, MOK, MPEG1, MPPE1, MPPED1, MPV17, MRC1, MRNIP, MROH1, MROH7, MRPL14, MRPL22, MRPL23, MRPL33, MRPL38, MRPL46, MRPL53, MRPS18C, MRPS24, MS4A4A, MS4A7, MSANTD3-TMEFF1, MSI1, MSR1, MSTN, MSTO1, MT-ATP8, MT1G, MT1H, MT2A, MT3, MTCL2, MTCP1, MTDH, MTG1, MTHFD2, MTLN, MTPN, MTUS2, MUC12, MUSTN1, MXRA7, MYBL2, MYC, MYCBP2, MYCL, MYCN, MYH11, MYH7, MYH7B, MYL2, MYL5, MYL7, MYO15A, MYO15B, MYO19, MYOM2, MYT1, MYT1L, MZT2A, MZT2B, N4BP2, NAA10, NAALAD2, NACA, NADSYN1, NAGA, NAGLU, NAGPA, NAIP, NAPA, NARF, NBEAL2, NBL1, NCALD, NCAN, NCDN, NCF2, NCF4, NCKAP1L, NCOA4, NCOA5, NCS1, NDEL1, NDRG1, NDRG2, NDRG4, NDST2, NDUFA10, NDUFA11, NDUFA13, NDUFA3, NDUFA5, NDUFA7, NDUFA9, NDUFAF5, NDUFB1, NDUFB2, NDUFB8, NDUFS7, NDUFS8, NDUFV2, NECAB1, NECAB2, NEDD1, NEDD4L, NEDD8, NEFH, NEFL, NEFM, NEIL1, NELL2, NES, NEURL1, NEUROD2, NEUROD6, NFAM1, NFATC4, NFIA, NFIB, NFIX, NGB, NGEF, NGFR, NGRN, NHSL1, NID1, NIFK, NIPAL2, NKAIN4, NKD1, NKX2-2, NLGN1, NLGN3, NLRP1, NMB, NME2, NME7, NMRK1, NNAT, NOG, NOL12, NOMO2, NOMO3, NOTCH1, NOTCH2NLA, NOXO1, NPAS1, NPAS2, NPEPL1, NPIPA1, NPIPA2, NPIPA3, NPIPA5, NPIPA7, NPIPA8, NPIPB11, NPIPB12, NPIPB13, NPIPB2, NPIPB3, NPIPB4, NPIPB5, NPM2, NPTX1, NPY1R, NQO2, NR4A1, NRAS, NRG1, NRG4, NRGN, NRN1, NRROS, NRXN3, NTAN1, NTN1, NTPCR, NUCKS1, NUDT11, NUDT14, NUSAP1, NXPH1, NXT1, NXT2, OAZ1, OBSCN, OCIAD2, ODC1, ODF2L, OGDHL, OGFOD2, OGFRL1, OLFM1, OLFM2, OLFM3, OLFML3, OLIG1, OLIG2, OLR1, OPALIN, OPHN1, OPN1SW, OPN3, OSBPL11, OSBPL1A, OSGIN2, OTULINL, OVCA2, P2RX5, P2RY12, P2RY13, P4HA1, P4HTM, PABPC1, PABPC1L2A, PABPC1L2B, PABPC5, PACSIN1, PAG1, PAH, PAK1, PAK2, PAK6, PALD1, PALM, PAM16, PANX1, PANX2, PAPSS1, PARD3B, PARP4, PARP6, PASK, PATL1, PATZ1, PBK, PBXIP1, PCBP2, PCDH17, PCDH8, PCDHB10, PCDHB16, PCDHB2, PCDHB9, PCLO, PCNA, PCNX2, PCP4, PCP4L1, PCSK1N, PCSK7, PDCD6, PDCL, PDE1B, PDE2A, PDE4C, PDE4DIP, PDE6B, PDGFRA, PDIA2, PDIA4, PDK2, PDLIM2, PDLIM5, PDLIM7, PDXP, PDZD7, PEA15, PELI1, PELI2, PEX12, PFDN5, PFN1, PGA3, PGAM1, PGAM2, PGRMC1, PHF11, PHF24, PHKG1, PHKG2, PHLDA1, PHLDB1, PHLPP1, PHYHIP, PI4KA, PICK1, PID1, PIGL, PIGM, PIGT, PIK3AP1, PIK3R2, PILRB, PIMREG, PIN1, PINK1, PITPNM1, PITPNM3, PKD1, PKDCC, PKN1, PLA2G4B, PLA2G4C, PLAGL1, PLAU, PLCH2, PLD3, PLEK, PLEKHA1, PLEKHA4, PLEKHF2, PLEKHG5, PLEKHH1, PLGLB1, PLIN3, PLIN5, PLK2, PLLP, PLPP4, PLPPR1, PLSCR3, PLTP, PLVAP, PLXDC1, PLXDC2, PMP2, PMVK, PNCK, PNKD, PNMA1, PNMA3, PNMA6A, PNMA8B, PNMT, PNPLA7, PODXL2, POFUT1, POLA1, POLDIP3, POLE, POLH, POLN, POLR1D, POLR2F, POLR2I, POLR2J3, POP4, POPDC3, POU3F2, POU3F3, POU3F4, PPFIA2, PPFIA3, PPFIA4, PPIA, PPIF, PPIL1, PPIP5K1, PPL, PPM1J, PPP1CB, PPP1R10, PPP1R12C, PPP1R13B, PPP1R15B, PPP1R16A, PPP1R16B, PPP1R1B, PPP1R3E, PPP2R2B, PPP2R2C, PPT1, PRB2, PRCD, PRDX4, PRELID3B, PRKAR1B, PRKCB, PRKCG, PRKCZ, PRKX, PRLHR, PRMT7, PRMT8, PROCR, PRODH, PROX1, PRPF40B, PRPF6, PRPS1, PRR11, PRR13, PRR4, PRR5, PRRG3, PRRT1, PRRT2, PRRX1, PRSS1, PRSS2, PRSS3, PRSS35, PRTFDC1, PRTN3, PSAP, PSAT1, PSD, PSKH1, PSMA2, PSMA4, PSMA6, PSMC1, PSMD9, PSMG4, PTAFR, PTER, PTGDS, PTGS1, PTK2B, PTN, PTPN11, PTPN3, PTPN5, PTPRN, PTPRR, PTPRZ1, PTRH1, PTTG1IP, PVALB, PWP2, PXDC1, PYCR1, PYGB, PYGO1, PYURF, QSER1, R3HDM1, RAB10, RAB11FIP4, RAB14, RAB15, RAB20, RAB24, RAB26, RAB29, RAB31, RAB37, RAB39A, RAB3A, RAB40B, RAB41, RAB4B, RAB7A, RAB8B, RABGEF1, RABL2A, RABL2B, RABL6, RAC1, RAD51C, RALA, RALYL, RAMP1, RAP1B, RAP1GAP, RAP1GAP2, RAP2A, RAP2B, RAPGEF3, RAPGEF4, RAPGEFL1, RARRES2, RASA4, RASA4B, RASAL1, RASD2, RASGEF1A, RASGRF1, RASGRF2, RASGRP2, RASL12, RASSF2, RB1, RBBP9, RBFOX1, RBFOX3, RBL1, RBM24, RBM34, RBM4, RBM43, RBM5, RBP1, RBP4, RBPMS, RCAN2, RCBTB2, RCC2, RCOR2, RDH13, RDX, REEP3, RELL2, REPS1, RERG, REX1BD, RFPL2, RFTN2, RFX7, RGCC, RGPD5, RGPD6, RGS10, RGS11, RGS14, RGS3, RGS4, RHBDL1, RHOA, RHOB, RHOF, RHOG, RHOT2, RHOU, RIIAD1, RIMBP2, RIMOC1, RIMS1, RIMS2, RIMS3, RIN1, RIN2, RIPK2, RMI1, RNASE6, RNASEK, RND2, RNF122, RNF139, RNF175, RNF180, RNF20, RNF207, RNF212, RNF220, RNF5, RNPC3, RNPS1, ROBO3, ROGDI, RP2, RPE65, RPH3A, RPL13, RPL14, RPL17, RPL17-C18orf32, RPL18A, RPL21, RPL26, RPL27A, RPL28, RPL31, RPL34, RPL36A, RPL36AL, RPL37, RPL37A, RPL38, RPL39, RPL41, RPN1, RPN2, RPP21, RPRM, RPRML, RPS10, RPS10-NUDT3, RPS12, RPS15, RPS15A, RPS23, RPS24, RPS29, RPS4X, RPS6KL1, RPS7, RPUSD3, RRAGA, RRAGD, RRM2, RRP9, RSPO2, RSRP1, RSU1, RTBDN, RTEL1, RTL6, RTN1, RTN2, RTN4R, RTN4RL1, RTP4, RUNDC3A, RUSC1, RXFP1, RYR2, RYR3, S100A1, S100A10, S100A11, S100A13, S100A6, S1PR2, SALL1, SALL2, SAMD4B, SAMD8, SAMD9, SAMHD1, SAMSN1, SAPCD2, SARNP, SARS2, SASH3, SBDS, SCARA3, SCARB2, SCCPDH, SCD, SCD5, SCG3, SCHIP1, SCLY, SCN1B, SCRG1, SCRT1, SDC3, SDE2, SDHC, SDR39U1, SEC16B, SEC23B, SEC31B, SEC61A1, SELENOM, SELENON, SELENOW, SELL, SELPLG, SEM1, SEMA3D, SEMA4D, SEMA5A, SENP3, SERF1A, SERF1B, SERF2, SERGEF, SERINC1, SERINC5, SERP2, SERPINE1, SERPINF1, SERPINI1, SEZ6L, SF3B4, SF3B5, SFI1, SFRP2, SFRP4, SFT2D2, SFTPC, SGCB, SGSM2, SGSM3, SH2D5, SH3BGRL, SH3BP5, SH3GL3, SH3GLB2, SH3PXD2B, SHANK1, SHANK3, SHD, SIGIRR, SIGLEC10, SIGLEC14, SIGLEC8, SINHCAF, SIX1, SKP1, SLC12A5, SLC13A5, SLC15A2, SLC16A1, SLC16A2, SLC16A4, SLC16A9, SLC17A7, SLC1A5, SLC24A3, SLC25A1, SLC25A22, SLC25A3, SLC25A45, SLC26A8, SLC27A3, SLC27A5, SLC2A11, SLC30A3, SLC31A2, SLC35B2, SLC35F2, SLC38A11, SLC39A4, SLC39A6, SLC39A7, SLC40A1, SLC4A4, SLC51B, SLC60A1, SLC67A1, SLC6A12, SLC6A13, SLC6A15, SLC6A17, SLC6A7, SLC6A9, SLC71A2, SLC7A1, SLC7A10, SLC8A2, SLCO4A1, SLIRP, SLX1A, SLX1B, SMAD2, SMAD5, SMAD9, SMARCA1, SMC1A, SMC2, SMC3, SMG9, SMIM10L2B, SMIM11, SMIM12, SMIM24, SMIM43, SMN1, SMN2, SMO, SMOC1, SMU1, SMYD2, SMYD3, SNAP25, SNCA, SNCB, SNCG, SNPH, SNRPB, SNRPN, SNX15, SNX18, SNX32, SOAT1, SOCS6, SOHLH1, SORBS2, SOWAHA, SOWAHC, SOX10, SOX11, SOX2, SOX21, SOX3, SOX4, SOX6, SOX8, SOX9, SP2, SPACA6, SPARC, SPARCL1, SPC25, SPEF2, SPEG, SPG7, SPI1, SPINK8, SPINT2, SPIRE2, SPMIP6, SPNS1, SPON1, SPON2, SPP1, SPSB1, SPSB3, SPSB4, SPTAN1, SPTB, SPTBN2, SPTBN4, SPTSSA, SRBD1, SRGN, SRP19, SRPX, SRPX2, SRRM2, SRRM3, SRRM4, SRSF5, SRXN1, SSBP4, SSTR3, SSU72, ST6GALNAC5, ST6GALNAC6, ST8SIA3, ST8SIA5, STAC2, STAG2, STARD5, STARD7, STAT4, STAT6, STC2, STK17B, STK24, STK25, STK32A, STMN1, STMN2, STOML1, STON1, STPG1, STRADA, STRBP, STRC, STUB1, STX1A, STX1B, STXBP1, SULF2, SULT1A1, SULT1A3, SULT1A4, SULT1C4, SULT4A1, SURF4, SUSD3, SV2B, SYCE1, SYCE2, SYK, SYN1, SYN2, SYNE1, SYNGR1, SYNGR3, SYNPO, SYNPR, SYP, SYPL1, SYT1, SYT11, SYT12, SYT13, SYT5, SYT6, SYT7, SYTL2, SYTL4, TAC3, TAF10, TAF1D, TAF7, TAF9B, TAGAP, TAGLN3, TARBP1, TBC1D3B, TBC1D3L, TBC1D7, TBCD, TBR1, TCEA2, TCEAL6, TCEAL8, TCEAL9, TCERG1L, TCF12, TCF19, TCF7L1, TEAD1, TECR, TEDC1, TEKTIP1, TEN1, TENT5A, TESC, TESPA1, TEX29, TFR2, TGFBR1, TGFBR2, TGFBR3L, TGIF2, THBS2, THNSL2, THOC3, THOP1, THSD7A, THY1, TIAM2, TIMP2, TIMP3, TIMP4, TIPE2, TJP2, TLR2, TLR4, TLR7, TM2D3, TM9SF2, TM9SF3, TMCC3, TMED10, TMED2, TMED3, TMED7, TMEM100, TMEM102, TMEM106B, TMEM119, TMEM123, TMEM130, TMEM134, TMEM151B, TMEM167A, TMEM179, TMEM191B, TMEM191C, TMEM209, TMEM255A, TMEM266, TMEM47, TMEM74B, TMEM86A, TMEM86B, TMEM97, TMSB15A, TMT1A, TMT1B, TMX1, TNC, TNF, TNFRSF12A, TNFRSF14, TNFRSF19, TNFRSF1B, TNFRSF21, TNFRSF25, TNFRSF6B, TNKS2, TNNI3K, TNNT1, TNNT2, TNPO1, TNPO3, TNR, TNXB, TOB2, TOGARAM2, TOM1L1, TOMM5, TOMM6, TOP1, TOP2A, TOP3B, TOX3, TP53, TP53INP1, TPBG, TPD52L1, TPGS1, TPGS2, TPM1, TPM3, TPT1, TPX2, TRABD2A, TRAM1, TRANK1, TRAPPC12, TRAPPC5, TREM2, TREX1, TRIM17, TRIM3, TRIM54, TRIM67, TRIM7, TRIM73, TRMT5, TRMU, TRPM2, TRPV6, TSKU, TSPAN11, TSPAN12, TSPAN6, TSPOAP1, TSPYL2, TSTD1, TSTD3P, TTC21A, TTC39A, TTC4, TTC7B, TTC9B, TTLL3, TUBA1A, TUBA1B, TUBA4A, TUBA8, TUBB, TUBB2A, TUBB3, TUFM, TUNAR, TUT4, TWNK, TWSG1, TXNDC5, TXNIP, TXNL4A, TYRO3, TYROBP, U2AF1, U2AF1L4, UBAP1L, UBB, UBE2C, UBE2H, UBE2J1, UBE2R2, UBE2V1, UBL3, UBR4, UBTD2, UCHL1, UCP2, UFL1, UGP2, UGT8, UHRF1, UNC13C, UNC5A, UPK3BL1, UPP1, UQCRB, UROS, USP38, UST, VAMP1, VAMP8, VANGL2, VAT1, VAT1L, VAX2, VCAM1, VCAN, VEGFA, VEPH1, VEZF1, VILL, VIP, VIPR1, VMA21, VSIG4, VSNL1, VSTM2L, VTI1B, VWA3A, VWA5B2, VWA7, WAS, WASF2, WASL, WBP1, WBP1L, WDR13, WDR27, WDR5B, WDR73, WDR90, WFDC1, WFDC2, WIF1, WLS, WNK2, WNK3, WNT10B, WNT5A, WSCD1, WSCD2, XAF1, XBP1, XRN2, YBX1, YBX2, YES1, YJEFN3, YJU2, YPEL3, YPEL4, YTHDF1, ZACN, ZBBX, ZBED1, ZBED3, ZBTB10, ZBTB12, ZBTB33, ZBTB5, ZBTB6, ZBTB9, ZC3H12C, ZC3HAV1, ZCCHC24, ZDHHC11, ZDHHC11B, ZDHHC15, ZDHHC22, ZDHHC23, ZEB1, ZFP3, ZFP36L2, ZFPL1, ZFR2, ZFTRAF1, ZFYVE21, ZFYVE28, ZGLP1, ZHX2, ZKSCAN8, ZMAT4, ZMYND15, ZNF107, ZNF177, ZNF22, ZNF23, ZNF24, ZNF260, ZNF275, ZNF280D, ZNF300, ZNF311, ZNF337, ZNF354C, ZNF365, ZNF367, ZNF385B, ZNF410, ZNF486, ZNF501, ZNF502, ZNF572, ZNF638, ZNF669, ZNF670, ZNF692, ZNF711, ZNF771, ZNF844, ZNF92, ZNG1A, ZNG1B, ZNG1E, ZNG1F, ZNHIT3, ZNRF3, ZSCAN18, ZSCAN32, ZSWIM8
Column: 10020_2023_652_MOESM8_ESM.xlsx-DEGs_in_TCGA-id
Caption: Heat map shows the Top 10 differential genes expressed in TCGA (Additional file **8**)  Additional file 8. A list of DEGs, growth-suppressing-genes and growth-promoting-genes

Genes (1403): A1BG, AACS, AARSD1, ABCA10, ABCA2, ABCA5, ABCA7, ABCB6, ABCB9, ABCC12, ABCC8, ABCG4, ABHD12B, ABHD16A, ABHD17A, ABLIM2, ABTB1, ACAD11, ACADVL, ACAP3, ACOT7, ACTA1, ACTN1, ACTR3B, ACY1, ACYP1, ADAM11, ADAM33, ADAMTS10, ADAP1, ADCY1, ADCY3, ADCY4, ADCYAP1, ADGRB2, ADIRF, ADORA2A, AGAP2, AGAP3, AGAP4, AGAP5, AHI1, AHNAK2, AIFM3, AK1, AK5, AKR1C2, AKT2, ALDH1A3, ALDH2, ALDOA, ALKBH6, ALS2CL, AMY2A, AMY2B, ANAPC15, ANAPC5, ANK3, ANKHD1, ANKRD13D, ANKRD24, ANKRD29, ANKRD30B, ANKRD34A, ANKRD36, ANKRD36B, ANKRD37, ANKRD39, ANKS1B, ANXA11, ANXA3, AP1G2, AP3B2, APLP1, ARHGAP44, ARHGDIG, ARHGEF18, ARHGEF4, ARL17A, ARL6IP4, ARMH1, ARPC4-TTLL3, ARPC5L, ARPP21, ART3, AS3MT, ASB2, ASPDH, ASPSCR1, ASS1, ATAD3B, ATF7IP2, ATG9B, ATOX1, ATP2B3, ATP5F1A, ATP5F1D, ATP5IF1, ATP5MC1, ATP5MC3, ATP5MF, ATP5MJ, ATP5MK, ATP5PD, ATP5PO, ATP6V0A1, ATP6V0C, ATP6V0D1, ATP6V1H, ATRIP, ATXN2, ATXN3, AZI2, B3GAT1, B3GNT4, B4GALNT1, BACC1, BAIAP2, BAIAP3, BBLN, BBS1, BCAS1, BCAS4, BCKDHA, BCL11A, BCO2, BDH1, BEAN1, BEGAIN, BEX5, BICDL1, BLOC1S1, BOLA2, BOLA2-SMG1P6, BOLA2B, BOLA3, BORCS8, BRF1, BRI3, BRSK1, BRSK2, BSCL2, BTNL9, BUB1B-PAK6, C11orf87, C11orf98, C12orf76, C18orf32, C1QTNF4, C1QTNF5, C1orf115, C1orf159, C2CD2L, C2orf92, C3orf80, C4A, C4B, CA11, CA7, CABP1, CABYR, CACNA1A, CACNA1B, CACNA1I, CACNB1, CACNB3, CACNG3, CADPS, CALB2, CALM2, CALM3, CALML4, CALY, CAMK1, CAMK1G, CAMK2A, CAMK2B, CAMK2N1, CAMKK1, CAMKK2, CAMKV, CAMTA2, CAPN10, CAPN3, CAPNS1, CAPRIN2, CARD19, CARMIL2, CARS2, CARTPT, CASKIN1, CATSPER2, CBLN2, CBLN4, CBS, CBX7, CCDC136, CCDC159, CCDC180, CCDC57, CCDC92, CCK, CCKBR, CCM2, CCNA1, CCNDBP1, CCNI2, CCNK, CCNL2, CCNO, CCPG1, CCZ1, CCZ1B, CD22, CDH8, CDH9, CDK10, CDK11A, CDK18, CDK3, CDKL1, CDKN2D, CDRT4, CELF4, CELF5, CELF6, CEMP1, CENATAC, CENPS, CENPV, CEP15, CERCAM, CERS1, CERS5, CES4A, CFAP119, CFAP221, CFAP410, CFAP46, CFAP74, CFB, CFC1, CHCHD10, CHD5, CHGA, CHKB, CHMP4A, CHN1, CHRD, CHRM1, CIBAR1, CIDEA, CIT, CKB, CKM, CKMT1A, CKMT1B, CLASRP, CLDN10, CLEC2L, CLK3, CLU, CMC1, CMC2, CMC4, CNBD2, CNGB1, CNN1, CNNM1, CNPY2, CNTNAP3B, COA1, COL16A1, COL24A1, COL26A1, COL7A1, COL9A3, COMMD3-BMI1, COPS9, COQ6, CORO6, COX20, COX4I1, COX6A1, COX6C, COX7A1, COX7C, CPEB1, CPLX1, CPLX2, CPLX3, CPNE4, CPNE6, CPNE7, CPNE9, CPT1B, CPT1C, CRABP1, CRACDL, CREG2, CRELD1, CRH, CRHR1, CRIP1, CRIP2, CRYM, CSAD, CSNK2B, CSRP1, CST3, CTXN1, CTXN3, CUL9, CXCL14, CXCR5, CYB561, CYB5A, CYB5D1, CYB5R2, CYFIP2, CYP2C8, CYP2E1, CYP46A1, CYP51A1, DBNDD1, DBNDD2, DBP, DCAF6, DCTN1, DDN, DDX24, DDX25, DDX39B, DDX47, DEFA1, DEFA1B, DEMA1, DENND3, DES, DEXI, DGCR6, DGKA, DGKZ, DHRS11, DIABLO, DISP2, DLG2, DLG4, DLGAP2, DLGAP3, DLX1, DMKN, DMRTC1, DMRTC1B, DMTN, DNAAF1, DNAAF19, DNAH9, DNAJA4, DNAJB6, DNAJC25-GNG10, DNAJC5G, DNAJC7, DNLZ, DNM1, DOC2A, DOCK9, DPH1, DRC11, DRG2, DST, DTNB, DUS1L, DYNC1I1, DYNLL1, DYNLRB1, DYRK4, ECHDC2, EEF1A2, EEF1D, EEF1G, EGFL7, EGFL8, EGLN2, EGR4, EIF3C, EIF3CL, EIF4A1, EIF4E1B, ELOC, EMC6, EML2, EML6, EMX1, ENOSF1, EPHA10, EPHB6, EPHX4, EPN1, ERVK3-1, ESYT3, ETFB, EVL, EXTL1, F8A3, FAAP20, FABP3, FABP5, FABP6, FADS3, FAHD2B, FAM131A, FAM153A, FAM156A, FAM163B, FAM187A, FAM204A, FAM219B, FAM228B, FAM241B, FAM47E, FAM47E-STBD1, FAM86B1, FARP1, FBLN7, FBXL16, FBXL2, FBXO16, FBXO17, FBXO2, FBXO41, FBXO44, FBXO9, FBXW7, FCHO1, FDX2, FGF13, FGF17, FGF22, FHL2, FKBP1B, FLCN, FLII, FLRT2, FMNL1, FRMPD2, FTCD, FTH1, FUNDC2, FXYD1, FXYD7, GABARAP, GABARAPL1, GABRA1, GABRA2, GABRA5, GABRB2, GABRD, GAK, GALNT17, GALNT9, GALNTL5, GALT, GARNL3, GATB, GATD3, GCHFR, GDA, GDF1, GDPD5, GET4, GH1, GIMAP5, GIT2, GJB6, GLB1L3, GLRX, GLS, GLS2, GLT1D1, GLUL, GNAS, GNB3, GNB5, GNG13, GNG3, GOLGA6L4, GOLGA8A, GOLGA8B, GOLGA8N, GP1BB, GPHRA, GPHRB, GPI, GPR146, GPR22, GPR61, GPS2, GRB14, GRIN1, GRIP2, GRM2, GSDMB, GSTM2, GSTM5, GSTO2, GTF2H2, GTF2H2C, GTF2H4, GTF2I, GUK1, HAGH, HAGHL, HAPLN4, HAUS7, HBA1, HBA2, HDAC10, HDDC2, HECTD4, HEPN1, HERC1, HGS, HHATL, HID1, HOOK2, HOPX, HPCA, HPCAL1, HPCAL4, HS3ST4, HS6ST3, HSD11B1L, HSF4, HSPA1A, HSPA1B, HSPB3, HSPH1, HTD2, HTR5A, IAH1, ICA1, ICAM2, ICAM5, ICOSLG, IDH3A, IFI27, IFI30, IFT20, IKBKG, ILK, INF2, INO80B, INPP5J, INTS11, IPPK, IQSEC3, IRF9, ISCU, ISY1-RAB43, ITGA2B, ITGAE, ITGB1BP1, ITIH4, ITPKA, ITPR1, JAG2, JAKMIP1, JMJD7, JPH3, KALRN, KCNA1, KCNAB2, KCNC1, KCNC2, KCNC4, KCNG1, KCNH3, KCNIP4, KCNJ4, KCNK1, KCNK4, KCNK9, KCNMA1, KCNN1, KCNS1, KCNT1, KCNV1, KCTD1, KIAA0408, KIAA0930, KIF12, KIF17, KIF5A, KIFC2, KIRREL3, KLC1, KLC2, KLHDC9, KLHL29, KLK7, KREMEN1, KRT1, KRT13, KRT17, KRT222, KRT5, KRTCAP2, L1CAM, L3MBTL1, LAMA5, LAT, LCN12, LCN15, LCNL1, LDB2, LDHA, LENG8, LGALS8, LGI1, LGI3, LGI4, LHX2, LHX6, LIME1, LIN37, LIN7B, LMO3, LMO4, LMO7, LMTK1, LOC102723451, LOC102724023, LOC102724594, LPCAT4, LRCH4, LRRC24, LRRC37A2, LRRC7, LRRFIP1, LRTM2, LTC4S, LTO1, LUC7L, LY6E, LY6H, LYNX1, LYPD6B, LYPD8, LYRM9, LYSMD4, MACF1, MAGED4, MAGED4B, MAL2, MAN2C1, MAP1LC3A, MAP3K10, MAP3K12, MAP6, MAP7D2, MAPK10, MAPK12, MAPK13, MAPK15, MAPK8IP2, MAPK8IP3, MAPRE3, MAST1, MATK, MATR3, MAZ, MBOAT7, MBP, MCF2L, MCF2L2, MCRIP2, MCTP1, MDH1, MDP1, MEIS3, MEMO1, METTL22, MGAT5B, MGLL, MGST1, MGST3, MIA2, MIB2, MICAL2, MICAL3, MICALL2, MIF, MKNK1, MLIP, MLXIPL, MMP17, MMP23B, MMP24OS, MOBP, MOK, MPPE1, MPPED1, MPV17, MRNIP, MROH1, MROH7, MRPL22, MRPL23, MRPL33, MRPL38, MRPL46, MRPL53, MRPS18C, MRPS24, MSANTD3-TMEFF1, MSTO1, MT-ATP8, MT1G, MT1H, MT3, MTCP1, MTG1, MTLN, MTUS2, MUC12, MUSTN1, MXRA7, MYCBP2, MYH11, MYH7B, MYL2, MYL5, MYL7, MYO15A, MYO15B, MYO19, MYOM2, MYT1L, MZT2A, MZT2B, NAA10, NAALAD2, NACA, NADSYN1, NAGPA, NAIP, NAPA, NARF, NBEAL2, NBL1, NCALD, NCDN, NCS1, NDEL1, NDRG1, NDRG2, NDRG4, NDST2, NDUFA10, NDUFA11, NDUFA13, NDUFA3, NDUFA5, NDUFA7, NDUFA9, NDUFAF5, NDUFB1, NDUFB2, NDUFB8, NDUFS7, NDUFS8, NDUFV2, NECAB1, NECAB2, NEDD4L, NEDD8, NEFH, NEFL, NEFM, NEIL1, NELL2, NEURL1, NEUROD2, NEUROD6, NFATC4, NGB, NGEF, NGRN, NIPAL2, NLRP1, NME2, NME7, NMRK1, NNAT, NOL12, NOMO2, NOMO3, NOTCH2NLA, NOXO1, NPAS1, NPAS2, NPEPL1, NPIPA1, NPIPA2, NPIPA3, NPIPA5, NPIPA7, NPIPA8, NPIPB11, NPIPB12, NPIPB13, NPIPB2, NPIPB3, NPIPB4, NPIPB5, NPM2, NPTX1, NPY1R, NQO2, NR4A1, NRG1, NRG4, NRGN, NRN1, NRXN3, NTAN1, NTPCR, NUDT14, OAZ1, OBSCN, OCIAD2, ODF2L, OGDHL, OGFOD2, OLFM1, OLFM3, OPALIN, OPN3, OSBPL1A, OVCA2, P2RX5, P4HTM, PABPC1L2A, PABPC1L2B, PACSIN1, PAH, PAK1, PAK6, PALM, PAM16, PANX2, PARP6, PASK, PCBP2, PCDH8, PCLO, PCNX2, PCP4, PCP4L1, PCSK1N, PCSK7, PDCD6, PDE1B, PDE2A, PDE4C, PDE4DIP, PDE6B, PDIA2, PDK2, PDLIM2, PDLIM7, PDXP, PDZD7, PFDN5, PGA3, PGAM1, PGAM2, PHF11, PHF24, PHKG2, PHLDB1, PHYHIP, PI4KA, PICK1, PIGL, PIK3R2, PILRB, PIN1, PINK1, PITPNM1, PITPNM3, PKD1, PKDCC, PLA2G4B, PLA2G4C, PLAGL1, PLCH2, PLD3, PLEKHA1, PLEKHG5, PLEKHH1, PLGLB1, PLIN5, PLK2, PLLP, PLSCR3, PLXDC1, PNCK, PNKD, PNMA3, PNMA6A, PNMA8B, PNMT, PNPLA7, POLE, POLN, POLR1D, POLR2F, POLR2I, POLR2J3, POP4, POPDC3, PPFIA2, PPFIA3, PPFIA4, PPIA, PPIP5K1, PPL, PPM1J, PPP1R12C, PPP1R13B, PPP1R16A, PPP1R16B, PPP1R1B, PPP1R3E, PPP2R2B, PPP2R2C, PRB2, PRCD, PRKAR1B, PRKCB, PRKCG, PRKCZ, PRMT7, PRMT8, PRODH, PRPF40B, PRR13, PRR4, PRR5, PRRG3, PRRT1, PRRT2, PRSS1, PRSS2, PRSS3, PRTN3, PSD, PSMA2, PSMA4, PSMA6, PSMC1, PSMD9, PSMG4, PTER, PTGDS, PTK2B, PTPN3, PTPN5, PTPRN, PTPRR, PTRH1, PVALB, PWP2, PYURF, R3HDM1, RAB11FIP4, RAB15, RAB24, RAB26, RAB37, RAB3A, RAB40B, RAB4B, RABGEF1, RABL2A, RABL2B, RABL6, RAD51C, RALYL, RAP1B, RAP1GAP, RAP1GAP2, RAPGEF3, RAPGEF4, RAPGEFL1, RARRES2, RASA4, RASA4B, RASAL1, RASD2, RASGEF1A, RASGRF1, RASGRF2, RASGRP2, RBFOX1, RBFOX3, RBM24, RBM34, RBM4, RBM5, RBP1, RBP4, RBPMS, RCAN2, RDH13, RELL2, REPS1, RERG, REX1BD, RFPL2, RGPD5, RGPD6, RGS11, RGS14, RGS3, RGS4, RHBDL1, RHOF, RHOT2, RIIAD1, RIMBP2, RIMS1, RIMS2, RIMS3, RIN1, RNASEK, RNF175, RNF207, RNF212, RNF220, RNPC3, RNPS1, ROBO3, ROGDI, RPH3A, RPL13, RPL14, RPL17, RPL17-C18orf32, RPL18A, RPL21, RPL26, RPL27A, RPL28, RPL31, RPL34, RPL36A, RPL37, RPL37A, RPL38, RPL39, RPL41, RPP21, RPRML, RPS10, RPS10-NUDT3, RPS15, RPS15A, RPS23, RPS24, RPS29, RPS6KL1, RPS7, RPUSD3, RSPO2, RSRP1, RTBDN, RTEL1, RTN1, RTN2, RTN4R, RTN4RL1, RUNDC3A, RUSC1, RXFP1, RYR2, RYR3, S100A1, S100A13, SAMD4B, SARNP, SARS2, SCHIP1, SCLY, SCN1B, SCRT1, SDHC, SDR39U1, SEC16B, SEC31B, SELENOM, SELENOW, SEM1, SEMA4D, SENP3, SERF1A, SERF1B, SERF2, SERGEF, SERP2, SERPINF1, SERPINI1, SFI1, SFTPC, SGSM2, SGSM3, SH2D5, SH3BP5, SH3GL3, SH3GLB2, SHANK1, SHANK3, SIGIRR, SKP1, SLC12A5, SLC13A5, SLC17A7, SLC25A22, SLC25A3, SLC25A45, SLC26A8, SLC27A3, SLC27A5, SLC2A11, SLC30A3, SLC31A2, SLC38A11, SLC39A4, SLC60A1, SLC67A1, SLC6A12, SLC6A13, SLC6A15, SLC6A17, SLC6A7, SLC7A10, SLC8A2, SLCO4A1, SLIRP, SLX1A, SLX1B, SMAD2, SMG9, SMIM10L2B, SMIM11, SMIM12, SMIM24, SMIM43, SMN1, SMN2, SMYD2, SMYD3, SNAP25, SNCA, SNCB, SNCG, SNPH, SNRPN, SNX15, SNX32, SOHLH1, SORBS2, SOWAHA, SOX10, SPACA6, SPEF2, SPEG, SPG7, SPINT2, SPIRE2, SPMIP6, SPNS1, SPON2, SPSB3, SPTAN1, SPTB, SPTBN2, SPTBN4, SRP19, SRRM2, SRRM3, SRRM4, SRSF5, SRXN1, SSBP4, SSTR3, SSU72, ST6GALNAC5, ST6GALNAC6, ST8SIA3, ST8SIA5, STAC2, STARD5, STAT4, STAT6, STK24, STK25, STMN1, STMN2, STOML1, STPG1, STRADA, STRBP, STRC, STUB1, STX1A, STX1B, STXBP1, SULT1A1, SULT1A3, SULT1A4, SULT4A1, SV2B, SYCE1, SYN1, SYN2, SYNE1, SYNGR1, SYNGR3, SYNPO, SYNPR, SYP, SYT1, SYT12, SYT13, SYT5, SYT7, SYTL2, TAC3, TAF10, TAF1D, TAGLN3, TARBP1, TBC1D3B, TBC1D3L, TBC1D7, TBCD, TBR1, TCEA2, TCEAL6, TCERG1L, TECR, TEDC1, TEN1, TESC, TESPA1, TEX29, TFR2, TGFBR3L, THNSL2, THOC3, THOP1, THY1, TIAM2, TIMP3, TM2D3, TMED3, TMEM130, TMEM134, TMEM151B, TMEM179, TMEM191B, TMEM191C, TMEM266, TMEM74B, TMEM86B, TNFRSF14, TNFRSF25, TNFRSF6B, TNNI3K, TNNT1, TNNT2, TNXB, TOGARAM2, TOM1L1, TOMM5, TOMM6, TOP3B, TPBG, TPD52L1, TPGS1, TPGS2, TPM1, TPM3, TPT1, TRABD2A, TRANK1, TRAPPC12, TRAPPC5, TREX1, TRIM17, TRIM3, TRIM54, TRIM7, TRIM73, TRMU, TRPM2, TRPV6, TSPOAP1, TSPYL2, TSTD1, TTC21A, TTC39A, TTC4, TTC7B, TTC9B, TTLL3, TUBA1B, TUBA4A, TUBA8, TUBB2A, TUBB3, TUNAR, TUT4, TXNDC5, TXNL4A, TYRO3, U2AF1, U2AF1L4, UBAP1L, UBB, UBE2V1, UBR4, UCHL1, UGP2, UNC13C, UNC5A, UPK3BL1, UPP1, UQCRB, UROS, VAMP1, VEGFA, VILL, VIP, VIPR1, VSNL1, VSTM2L, VTI1B, VWA3A, VWA5B2, VWA7, WBP1, WDR13, WDR27, WDR73, WDR90, WFDC1, WFDC2, WIF1, WNK2, WNT10B, WSCD2, XAF1, XBP1, YBX2, YJEFN3, YPEL3, YPEL4, ZACN, ZBBX, ZBTB9, ZDHHC11, ZDHHC11B, ZDHHC23, ZFPL1, ZFR2, ZFTRAF1, ZFYVE21, ZFYVE28, ZGLP1, ZMAT4, ZNF177, ZNF23, ZNF280D, ZNF337, ZNF365, ZNF385B, ZNF410, ZNF638, ZNF692, ZNF771, ZNG1A, ZNG1B, ZNG1E, ZNG1F, ZNHIT3, ZNRF3, ZSCAN18, ZSCAN32, ZSWIM8
Column: 10020_2023_652_MOESM8_ESM.xlsx-Growth-suppressing-genes-Down-regulation_genes
Caption: Heat map shows the Top 10 differential genes expressed in TCGA (Additional file **8**)  Additional file 8. A list of DEGs, growth-suppressing-genes and growth-promoting-genes

Paper: PMC10183247 (part 1 of 2)
